Paper: PMC7018782
Gene lists read by software from the paper's tables and supplementary files (Rummagene). Names were converted to human gene symbols, whatever the organism studied; row order is not kept.

Column: 12031_2019_1456_MOESM2_ESM.xlsx-Data_S2-GeneName
Caption: performed by fragment sequencing, the sequencing error rate is relatively high (Ku et al. 20**1**)  (XLSX 99 kb)
Genes (69): ADGRL3, AASDH, TXNDC2, NBEAL2, COL11A2, IREB2, RFPL4A, MUC12, MAPK7, UBAP2L, ZNF880, SPAG11B, VAV3, KRTAP1-1, RPTN, P4HB, UBXN11, EXTL3, QSER1, CACNA1D, PRKAG2, FBXO11, SPATA32, QRICH2, SIPA1L2, JAK2, ZNF512, PDE1A, TMUB2, ERVMER34-1, TTN, USP36, MAGEC1, ATP8A1, ROBO3, VPS9D1, RNASEL, SUPT6H, ZNF860, HIPK1, AOC1, CAMK2B, ARHGEF5, KIF15, PYCR2, SETDB1, RNF31, MUC19, PRB2, AGO2, ACHE, ZNF276, CLEC18B, PAPPA2, NOA1, ZNF747, MCMDC2, PRAG1, C1GALT1, TUBGCP3, N4BP2L2, YY1, H2AC11, HNRNPDL, DYNC1H1, MKNK2, NPIPB5, DNAI3, CELSR3

Column: 12031_2019_1456_MOESM2_ESM.xlsx-Data_S3-GeneName
Caption: performed by fragment sequencing, the sequencing error rate is relatively high (Ku et al. 20**1**)  (XLSX 99 kb)
Genes (24): HIPK1, TTN, AOC1, ZNF276, JAK2, YY1, RNF31, VPS9D1, PRAG1, ZNF512, QSER1, ACHE, EXTL3, PRKAG2, CELSR3, MAPK7, AASDH, KIF15, MCMDC2, C1GALT1, CACNA1D, ADGRL3, FBXO11, H2AC11

Column: 12031_2019_Article_1456.nxml--Gene
Caption: 25 genes were found to be expressed in the brain, the exception being the AOC**1**  Summary of seven de novo SNVs detected by trio-based WES of ASD, with five of those genes having been reported in ASD beforeACHECACNA1DTTNFBXO11YY1JAK2MAPK7
Genes (7): JAK2, ACHE, FBXO11, MAPK7, CACNA1D, TTN, YY1
